Paper: PMC7198506
Source: Rummagene, which extracts columns of genes from supplementary tables. Genes are given as human symbols even where the study used another organism, and not in the table's order.

Column: 41389_2020_227_MOESM13_ESM.docx-1-Gene_name
Caption: the proteomic analysis performed in HPDE cells, a total of 226 proteins were altered: 7**5**  Supplementary table 5
Genes (21): ABCC1, ALCAM, ANKLE2, AP2A1, B2M, CMPK2, FAM50A, HLA-B, LNPEP, NIN, OCRL, PHLDB2, PLOD2, PSMB8, RRBP1, SDSL, TAP1, TAPBP, TRIM22, TWF2, UTP3

Column: 41389_2020_227_MOESM10_ESM.docx-0-Gene_name
Caption: change (control vs. KO) ≤ −0.5; p value ≤ 0.05 and protein detection in **2**  Supplementary table 2
Genes (22): ACADVL, AGR2, CAPZA2, CDKN2AIP, CNBP, EWSR1, FABP5, H1-0, HLA-A, HNRNPH2, HNRNPK, MAPRE1, MRTO4, NF2, PODXL, PRCP, RPRD1B, SCARB2, SH3BGRL3, TAGLN2, VASP, VCP

Column: 41389_2020_227_MOESM10_ESM.docx-0-Gene_name_2
Caption: change (control vs. KO) ≤ −0.5; p value ≤ 0.05 and protein detection in **2**  Supplementary table 2
Genes (22): AP2B1, APOE, CCAR2, CTSB, DDX19B, FOXK1, GDI2, HSPA6, MANF, MOB1B, MRPL30, MSN, PPT1, SMARCE1, SRRM1, SYPL1, TUBB3, TUBB4A, USP5, WDR12, YWHAB, YWHAZ

Column: 41389_2020_227_MOESM10_ESM.docx-0-Gene_name_3
Caption: change (control vs. KO) ≤ −0.5; p value ≤ 0.05 and protein detection in **2**  Supplementary table 2
Genes (21): AP2B1, APOE, CCAR2, CTSB, DDX19B, FOXK1, GSTK1, HSPA6, MANF, MOB1B, MRPL30, MSN, PPT1, RBBP4, RMDN1, SRRM1, TUBB3, TUBB4A, USP5, YWHAB, YWHAZ
